Gene lists read by software from the paper's tables and supplementary files (Rummagene). Names were converted to human gene symbols, whatever the organism studied; row order is not kept.

Genes (20): ADGRL3, ASPN, CAB39L, CDCP1, COBLL1, COL12A1, FGL2, FRY, KIT, PDE8B, PLEKHH2, PLN, PPP1R3C, SCN2A, SEMA6D, SLC26A7, SLC4A11, TNC, VAT1L, ZNF711
Column: irnf-39-1244083.nxml--Gene_symbol
Caption: selected and converted into corresponding genes symbols, and the relevant miRNA–mRNA interactions were identified (**Table 1**)  Regulatory relationship between miRNAs and differentially expressed genesPDE8BSEMA6DPLEKHH2CDCP1SLC26A7SCN2ALPHN3KITFRYCOL12A1COBLL1ASPNSep10SLC4A11VAT1LZNF711CAB39LPPP1R3CPLNFGL2TNC

Paper: PMC6014400
